Paper: PMC7847180
Gene lists read by software from the paper's tables and supplementary files (Rummagene). Names were converted to human gene symbols, whatever the organism studied; row order is not kept.

Column: v1.xml-Table_1-Gene_symbol
Genes (20): ITGB8, ITGA4, ITGAV, IGF1R, ITGA2, ARHGAP5, TGFB1, RHOQ, RND3, TGFBR1, ITGA1, CLDN3, TGFB2, ROCK1, MYL4, IGFBP3, OCLN, RHOB, ARHGAP12, IGFBP1
